Paper: PMC8842963
Gene lists read by software from the paper's tables and supplementary files (Rummagene). Names were converted to human gene symbols, whatever the organism studied; row order is not kept.

Column: 12884_2022_Article_4449.nxml--Unnamed_0
Caption: of Shaoxing Maternity and Child Health Care Hospital approved the study (Ethical approval no. 20**1**)  The clinical data of the patient and control groupsControlC2C3C4C5PreeclampsiaT2T3T4T5
Genes (6): C2 C3 C4A C5 CD4 SLC25A5
